Paper: PMC9308799
Source: Rummagene, which extracts columns of genes from supplementary tables. Genes are given as human symbols even where the study used another organism, and not in the table's order.

Column: 41419_2022_5094_MOESM3_ESM.xlsx-KEGG-Unnamed_8
Caption: factor receptor signaling pathway”, “Necroptosis”, “Apoptosis - multiple species” (Fig. 3c and Supplementary Table **S2**)  Supplementary Table S2
Genes (12): AKR1C4 APBB1IP BATF2 CAMK2B CASP1 CASP7 CD22 IGFBP3 LYZ MYH6 SLC27A6 ST6GALNAC1

Column: 41419_2022_5094_MOESM3_ESM.xlsx-GO-Molecular_Function-geneNames
Caption: factor receptor signaling pathway”, “Necroptosis”, “Apoptosis - multiple species” (Fig. 3c and Supplementary Table **S2**)  Supplementary Table S2
Genes (23): AKR1C4 ANKRD2 CAMK2B CASP1 CD22 CDC42EP5 CTHRC1 HOXD8 IGFBP3 IZUMO1 LYZ MAGEA2B MIA MYH6 POSTN RNF112 SLC27A6 ST6GALNAC1 TCAP TMPRSS5 USP44 UTF1 WDR93

Column: 41419_2022_5094_MOESM3_ESM.xlsx-GO-Cellular_Component-geneNames
Caption: factor receptor signaling pathway”, “Necroptosis”, “Apoptosis - multiple species” (Fig. 3c and Supplementary Table **S2**)  Supplementary Table S2
Genes (16): ANKRD2 APBB1IP CAMK2B CASP1 CD22 CTHRC1 DRC11 IFT27 IGFBP3 IZUMO1 LYZ MYH6 POSTN RNF112 SLC27A6 WDR93
